Paper: PMC12698817
Source: Rummagene, which extracts columns of genes from supplementary tables. Genes are given as human symbols even where the study used another organism, and not in the table's order.

Column: 13402_2025_1093_MOESM1_ESM.pdf-21-Unnamed_1; 13402_2025_1093_MOESM1_ESM.pdf-21-Unnamed_5; 13402_2025_1093_MOESM1_ESM.pdf-22-Unnamed_1; 13402_2025_1093_MOESM1_ESM.pdf-22-oligomers
Genes (5): FDX1 DLST BBC3 LIAS DLAT

Column: 13402_2025_1093_MOESM5_ESM.xls-A_Human_MitoCarta3_0-Symbol
Genes (1133): DARS2 LETMD1 PDHB PEX11B POLG COX14 TRIAP1 TOMM40 BOLA3 MT-ND5 MRS2 IDH2 MRPS5 COQ2 COX7A2L BIK PTRH1 HARS2 ACOT13 COQ3 CAT NDUFC1 IARS2 IDH3G PPOX GPD2 MRPS33 TIMM21 FHIT FH MRPL3 COX16 AK2 MMAB MACROD1 PAICS NDUFAF7 MRPS11 SLC25A53 COX20 MRPS22 MAVS DHODH C2orf69 MGST1 MRPS18B MT-CO3 LRPPRC TIMM9 UCP3 DGLUCY CHCHD3 GARS1 FASTK PUSL1 OSGEPL1 MTHFD2L FBXL4 AADAT NAXD HINT3 RHOT1 MTX3 PRDX2 TMLHE NDUFB1 DHRS2 FASTKD4 BCKDK MISO1 ATAD3B COX11 ATP5PF NDUFS3 FASN LYRM2 COXFA4 PHYH FOXRED1 APEX1 PLD6 CYC1 MRPS35 FASTKD2 FAHD1 CYP11B2 BCL2A1 DLD OPA1 UQCR11 VDAC3 DHX30 PPA2 DNM1L TIMM17B MIX23 ECHDC1 ACOT7 PRODH2 MT-CO1 PRDX5 DMAC1 NADK2 TUFM MTX1 SPATA20 PDF COA6 CSKMT OCIAD2 AASS PGAM5 SLC25A32 NDUFA9 TDRKH COX6B1 ATP5ME SMIM20 SLC25A48 COX6A2 TXN2 TIMM10 LARS2 NSUN3 GFM2 SCO2 ACOD1 NDUFS1 MICU1 PNPO ECSIT AK4 TIMCC XPNPEP3 QTRT1 STX17 MAOB COASY TRMT2B PRELID2 HSD17B8 ALDH1B1 NUDT9 SUGCT MRPL2 FABP1 ECH1 SURF1 MCUR1 NME4 PRODH SARS2 ISCA2 GPX4 CPS1 PINK1 LETM1 MMAA ATP5F1E MRM2 SLC25A20 SPHKAP MT-ND2 NSUN4 MRPL13 ADCK1 NOA1 SCO1 SDR39U1 PMPCA DHRS7B GUK1 TOMM20 SDSL LIPT2 ACOT9 FPGS RIDA ANGEL2 CRYZ ATP5MF KMO GSTK1 HEMK1 QRSL1 MRPS10 CHPT1 PRELID3A SLC25A38 FDXR SFXN1 CISD1 C6orf136 GLUD1 PDSS1 PNPLA8 GPT2 MIMS2 COX7C HMGCL NDUFA8 DUT MTO1 PUS1 MGST3 PYURF LDHB MPV17 VARS2 GLDC DTYMK ACSM4 CPT1B SDHB BDH1 SLC25A39 MTIF3 TRAP1 ACAD9 IFI27 NDUFA5 MRPL34 NME6 BID MTARC2 GLYCTK SLC25A11 MRPL33 RMDN1 ABCD3 MT-ND6 CBR4 HIBCH AKAP10 MARS2 POLDIP2 PDSS2 NDUFAF6 MICOS10 ABCB6 FLAD1 ACSF2 PDP1 SDHAF2 OXNAD1 ALDH2 CS SDHA MPC1 RMND1 NUDT13 VDAC1 GCSH SUCLG2 COQ6 SLC25A23 ATP5MG CYP27A1 MRM1 ETFRF1 MRPL40 USP30 COXFA4L3 ISOC2 COX19 CYP27B1 MICU3 POLRMT MCAT PDHX LYRM1 NLN ATP5MC3 TFB1M PDK2 PREPL MMADHC TMEM186 SELENOO BOK AFG3L2 DUS2 TIMM29 SLC25A42 RFK FASTKD3 AGPAT4 CHCHD5 SNAP29 NDUFAB1 PRIMPOL ADHFE1 AMT SCP2 ATAD3A COA7 L2HGDH COX8C BAX PET100 ATPSCKMT SLC25A16 STOM TSTD1 MRPL17 HSDL2 CHCHD4 TSPO NME3 CLPB MAOA FMC1 SLC25A25 ACSF3 CROT DBI TIMM8A ECI1 TMEM205 RMDN3 AGXT ETHE1 ANTKMT STARD7 MT-CYB CCDC127 ATP5PD OMA1 SLC25A44 DHRS1 GSR MRPS23 ABHD11 MRPL23 UNG COX6B2 GLOD4 PLGRKT UCP2 GLYAT GPAT2 ALDH1L2 CHCHD1 COX7A1 CHCHD6 NDUFAF4 MRPS27 HOGA1 PCCA BCL2L1 TOMM7 MRPS16 NDUFB4 MTRES1 TMEM70 DNAJC19 MRPL12 PDK4 MRPS31 NAGS TMEM126A TMEM65 COQ10B ACADSB OPA3 PMAIP1 NDUFS2 PARS2 MTFR1 NDUFA11 NOCT NIT2 GCAT MRPL54 NDUFV2 THG1L TAMM41 PCK2 MTERF2 COQ8B ACAD10 SDHAF4 SLC25A24 NUDT6 MIGA2 CRLS1 COA8 MUL1 MRPL53 SUCLG1 NNT ACACB SERAC1 PRKN SIRT3 MT-ND4L TMEM11 CLPX ACO2 SAMM50 EPHX2 ADCK5 CYP11B1 METTL4 AUH HAGH MRPS30 DMPK IDE GATM PGS1 HTD2 IMMT MRPS2 PISD GTPBP10 OXCT2 FDX1 ATP5F1B HINT2 YBEY DLAT BBC3 STYXL1 VDAC2 TOP1MT MT-CO2 METTL17 HADHB TRMT5 LAP3 MRPL51 NAXE COX7B2 SLIRP GHITM PDHA1 MRPL50 DMAC2L CA5B CHDH SFXN3 NDUFB5 GATD3 MT-ATP8 NARS2 PARL MRPL42 CPT1A PDE2A ARMCX6 MRPL16 RTN4IP1 MRPL15 NEU4 ARMCX3 COX15 PTGES2 COX6C TRIT1 UQCRH GATB SLC25A31 CCDC51 MUTYH PCCB C15orf61 NDUFB3 ME3 ATP5PO PDK3 AGMAT ISCU SLC25A4 CRY1 LETM2 LONP1 SHMT2 PRKACA AURKAIP1 CKMT1A PC DDX28 HPDL SPR HEBP1 RNASEH1 TOMM5 TIMMDC1 KARS1 NT5M FAM162A NDUFV3 DMGDH TXNRD1 CYB5B MRPL9 ALDH9A1 PNPT1 MICOS13 SLC25A45 SLC25A26 CMC2 DNLZ CYB5R3 OXSM NDUFA10 CPT1C TIMM50 ATP5MJ ABAT PLSCR3 FASTKD5 MRPL24 OCIAD1 CCDC90B CASP8 MRPS14 NFU1 SMIM8 PXMP2 MTFP1 UQCRC1 TOMM22 OGG1 MRPL11 MRPL44 COX5A ACACA AIFM2 BCS1L HAO2 GADD45GIP1 SIRT4 MRPL46 PPTC7 MPV17L2 CMC4 MIEF1 SLC25A10 SLC25A37 GLRX2 SLC25A22 ETFBKMT RCC1L MRPL35 MRPL47 OGDHL NTHL1 OAT PRELID3B PTGR3 BAK1 THEM5 MFF HINT1 MRPL45 ATP5F1D ACP6 GPAM SOD1 ALDH1L1 CLPP MICU2 STAR IMMP2L MCU ACAA1 OXR1 MRPS6 BAD WARS2 PYCR1 PRXL2A REXO2 PHB2 TIMM22 ROMO1 ACCS CMPK2 TIMM13 PPIF HSPD1 VPS13D DELE1 AIFM3 RDH14 HSPE1 BLOC1S1 MTIF2 NGRN MCEE SLC25A30 GSTZ1 MRPL38 ATP5MC2 METTL8 BCL2L2 AGXT2 ABCB8 TOMM34 COQ7 NDUFAF3 SPRYD4 COX18 BCL2L13 SDHC MRPS12 FAHD2A MECR PTPMT1 MTERF3 SYNJ2BP MDH2 RARS2 PIGBOS1 GLS GFM1 SLC25A43 PRELID1 DHRS4 ATP5MK DCAKD OTC FDPS TFAM METTL15 SLC25A1 NDUFA7 GTPBP3 ACADM ACSL1 TACO1 UQCRC2 MPC1L ABCB7 LIG3 COQ4 OXA1L EFHD1 EHHADH ECHDC3 TIMM44 MRPL30 SFXN2 MRPL52 MTPAP ALAS1 ALAS2 LACTB MRRF BOLA1 PDPR FKBP10 TSFM NDUFS8 UQCC3 MRPS18A TIMM8B GUF1 MCL1 MTX2 SUCLA2 FIS1 GRPEL2 IDH3A ATP5MC1 C8orf82 PCBD2 KYAT3 TST PET117 NDUFA3 COA1 SPHK2 IDH3B MRPL55 NMNAT3 HSDL1 ACSM2B NDUFC2 MRM3 MIMS1 UQCRFS1 NDUFB6 GFER LYRM4 CKMT1B LIAS MRPL10 SDHD SND1 MRPL36 NUDT2 PIF1 UQCC2 LYRM7 SLC25A34 AHCYL1 HTRA2 NT5DC3 CA5A TIMM10B C5orf63 TOMM40L MRPL4 SMDT1 MRPL22 HCCS COQ9 POLG2 GTPBP6 SEPTIN4 ACSM2A SLC25A27 CLYBL ACSS3 COX5B RHOT2 MALSU1 LYRM9 LYPLA1 SLC25A52 DGUOK POLQ NDUFS7 RAB24 TMEM126B SFXN4 HADH MRPL20 GLS2 FKBP8 NIPSNAP3A MRPL43 GRSF1 ACLY MCCC2 NDUFB7 MTHFD1L NT5DC2 GCDH RPIA MPC2 NDUFS4 DNAJC28 ADCK2 BPHL COX4I2 PTCD1 COQ5 ISCA1 TOMM70 ABCA9 CPOX METAP1D ARF5 QDPR PAM16 MIGA1 NDUFS6 NDUFAF8 ECHDC2 FAM185A NDUFB9 SLC25A13 TOP3A IVD HIGD1A ALDH18A1 EARS2 MTCH2 BCKDHA MTFR1L MCCC1 MRPS18C PTRH2 NIF3L1 BCL2 OXCT1 HIGD2A UCP1 ALKBH1 PRDX3 VWA8 SERHL2 PABPC5 ARMCX1 NUBPL MRPS15 MRPS24 MPV17L COA5 MCRIP2 NDUFA13 AFG1L ARMCX2 NLRX1 MTRF1 OSBPL1A CHCHD7 CYP24A1 SPTLC2 MARCHF5 NIPSNAP3B SFXN5 GATC ABCD2 ECHS1 MTFR2 TCAIM ACADVL DNAJC30 SLC25A33 MIPEP LDHAL6B IDI1 PTCD2 TRUB2 ATP23 DCXR MRPL58 MTRF1L HSD17B10 CHCHD10 AIFM1 SLC25A19 TK2 SARDH MTHFD2 PRDX4 NRDC CISD3 YRDC CBR3 ALDH4A1 MPST MRPS26 COQ10A ATPAF1 MRPL48 ABCB10 ALKBH7 COX6A1 MRPL57 MRPL37 NSUN2 GDAP1 SLC8B1 THNSL1 ALDH3A2 NBR1 TMEM143 TRMT1 BCO2 PXMP4 NIPSNAP1 SUPV3L1 TTC19 ABCD1 SLC25A28 DNAJC11 MLYCD ASPNAT TWNK ATPAF2 APOO MOCS1 TOMM20L GLRX5 TFB2M NUDT8 GLUD2 NUDT5 NDUFA6 SLC30A9 HMGCS2 AKR1B10 NDUFB11 LIPT1 GRPEL1 METTL5 SDHAF3 MRPL14 ACADS MT-ND4 ELAC2 FDX2 MSRB3 SLC25A3 CARS2 ARMC10 MTARC1 CMC1 NUDT19 LDHD MRPS28 RBFA ALDH5A1 UQCC1 FECH MYG1 SLC25A14 GOLPH3 COMTD1 AK3 MSRB2 MTERF4 ACADL RSAD1 GRHPR NDUFV1 MGME1 ETFB ACOT11 ACAT1 DBT PNKD SOD2 MRPL28 MRPL27 ATP5F1C ETFDH IBA57 CEP89 FASTKD1 COX17 ECI2 MRPS7 EXD2 PLPBP TMEM177 HDHD3 AGK BNIP3 OXLD1 HIBADH SLC25A35 LACTB2 DMAC2 DLST SDHAF1 ACOT2 ATP5IF1 PDE12 RTL10 MTERF1 ATP5F1A HSCB SLC25A18 DIABLO SLC25A46 TOMM6 TRMU MGARP HSD17B4 MRPL19 NDUFB8 MRPS34 COMT UQCR10 UQCC4 COX4I1 FXN SQOR AKR7A2 MFN1 NDUFAF1 EXOG SLC25A51 D2HGDH BNIP3L CDK5RAP1 MAIP1 PRSS35 MYO19 ACSM5 SPG7 CYCS HSPA9 DECR1 CASP9 CPT2 ACAA2 PTCD3 PANK2 FUNDC2 MSRA MRPS9 TMEM14C ACSL6 CHCHD2 DAP3 TRMT10C MRPL32 TEFM MRPL21 PPM1K NDUFA2 PRDX6 CKMT2 TIMM23 PDK1 BCAT2 CYP11A1 ACAD11 HADHA RPUSD4 AGPAT5 MRPL39 SLC25A15 THEM4 MRPL18 RDH13 ME2 PDP2 BCKDHB MCCD1 FTMT MFN2 MTG2 COQ8A RECQL4 ATAD1 CRAT MRPL41 AKAP1 ERAL1 COX7A2 MMUT MTG1 AARS2 KGD4 COX8A TXNRD2 NIPSNAP2 SLC25A12 ACSM3 BCL2L10 GPX1 PHB1 COA4 ALDH6A1 ABHD10 ACSS1 ATP5PB APOOL GOT2 NFS1 MRPS21 PICK1 ACSM1 DNA2 NIT1 NDUFB2 NDUFA1 CASP3 ADCY10 NDUFAF2 COX7B PRORP MT-ATP6 MTRFR SLC25A5 YME1L1 COA3 MRPL1 MTHFS OGDH MTCH1 BCL2L11 SPIRE1 SLC25A29 IMMP1L MTFMT ENDOG DHTKD1 UQCRQ LYPLAL1 PDHA2 HTATIP2 NDUFA12 TARS2 SLC25A36 NDUFS5 AMACR SLC25A47 ARG2 POLB NDUFB10 C1QBP MT-ND1 ALDH7A1 HDHD5 SLC25A41 UQCRB TRNT1 SSBP1 SPATA19 ACAD8 DNAJC15 SLC25A6 SUOX ARL2 MRPS17 MCUB FUNDC1 FTH1 SIRT5 PITRM1 RPUSD3 PARK7 TRMT61B SLC25A40 DNAJC4 PYCR2 MRPS25 MRPL49 COX10 DNAJA3 MT-ND3 YARS2 SLC25A21 SETD9 TIMM17A MIEF2 NDUFAF5 RAB5IF PMPCB FARS2 ATP5MF-PTCD1 STOML2 ETFA

Column: 13402_2025_1093_MOESM5_ESM.xls-A_Human_MitoCarta3_0-EnsemblGeneID_mapping_version_20200130
Genes (1062): SND1 VDAC3 FHIT MRPS31 PYCR2 TMEM11 ACSS3 CYP27A1 NDUFB9 ABCD3 ACOT2 EPHX2 DTYMK MALSU1 AGXT NDUFS7 SDHAF1 NDUFB1 RHOT1 COX14 ENDOG NLRX1 VWA8 HPDL PANK2 UQCRC2 DGLUCY HDHD5 RTL10 PUSL1 ABHD10 TIMM21 DNAJC11 CA5B COQ4 SLC25A42 NDUFAF6 ASPNAT MMAA PDK2 CPT1B NAXD NDUFAF3 NOCT FASTKD1 MRPL37 REXO2 MRPL34 NIPSNAP3B CS SLIRP MMADHC ANGEL2 PUS1 MRPL55 MRPL24 ADCY10 HDHD3 MTERF2 DHRS2 MMUT STX17 MTCH1 OCIAD2 DELE1 COQ9 LYRM4 RMND1 LONP1 MRPS33 ADCK1 SLC25A5 MGST3 COQ10A MIMS1 SDHC TUFM LDHB CRLS1 TIMM44 GTPBP6 DUT SUCLG1 ALDH3A2 UQCC1 RHOT2 RDH14 ABCB7 GATC MTERF3 YBEY MRPL20 RAB24 BNIP3 SMIM8 MCCC1 NDUFA5 ACSM2A MRPS35 TXNRD1 ME2 SUPV3L1 SFXN4 SLC25A37 PRDX6 MPV17L2 MRS2 COX7A2L TMEM65 COXFA4L3 ELAC2 BCL2L13 GLUD1 PMPCA MRPL52 TRMU SLC25A52 CYCS COX6A2 DNLZ MRPL27 DBT PRODH NDUFV2 BCL2L10 COASY HEBP1 MRPL32 LDHAL6B CLPP SLC25A53 ACADL CPT1C CLYBL MCUR1 LACTB SFXN1 OSBPL1A PRSS35 MRPS18A PET117 BOLA1 BNIP3L PDSS2 MUTYH NNT MRPS21 CYB5B PXMP4 GLYCTK PRELID3B ACSM5 TRAP1 GATM NRDC FASN MTRES1 TMEM186 SPATA20 GTPBP10 MTO1 MIPEP HEMK1 METTL4 LIAS AKAP10 MCUB ACAA1 TMEM205 TST TIMM13 NDUFB4 MTFP1 HAGH NT5DC2 DCAKD NMNAT3 AADAT AIFM3 FDX1 GPD2 TOMM40 PNPO CAT ETFBKMT DDX28 GARS1 DHX30 MRPL30 PTGR3 RMDN3 DMAC2L MTERF1 EHHADH VDAC1 SUCLA2 SLC25A12 HSPE1 HINT3 MRPL42 MECR DHODH NDUFV1 OXCT1 HSPA9 COX10 PPTC7 RFK TIMMDC1 MRPL3 TXN2 PTRH1 COA1 NAXE ACSF3 COQ7 NUBPL ACOT13 ATAD3A NDUFA12 ECHDC2 SCO1 PDE2A MRPS26 SLC25A13 NIPSNAP1 MTFR1 NIF3L1 RARS2 DMPK PDHX NUDT2 DBI CKMT1A TRMT10C POLRMT PTRH2 SYNJ2BP C8orf82 LDHD HSDL2 MCL1 MICU3 OGG1 CHCHD7 ATP5F1A SLC25A3 MFN1 GSTK1 PRDX5 GOLPH3 AKAP1 NDUFAF4 CBR4 DARS2 RBFA THNSL1 LIG3 MIGA1 TOMM22 COX4I1 SPHK2 ECHDC3 FKBP8 COQ8B ERAL1 TOMM20L CMC1 COX15 GRPEL2 PMAIP1 MRPL48 ATP5ME SELENOO MCEE MRPL44 APOO COQ10B FXN IDE SDSL GOT2 ABCA9 NGRN MCAT GDAP1 HMGCS2 NDUFA11 PRIMPOL YME1L1 MARS2 SLC25A15 COA8 CSKMT MRPS27 NARS2 SLC25A21 METAP1D PDSS1 ISCA2 FASTKD5 MRPL17 LIPT1 MRPL40 ABCB10 PITRM1 OGDH NDUFB6 COX6C TACO1 NDUFA9 WARS2 AHCYL1 CYP11B1 MACROD1 CHCHD6 OMA1 ATP5PB UCP1 MRPL28 BPHL MYG1 PMPCB GLS PDP2 PTCD3 MRPL1 NME4 SLC25A16 UQCRC1 PPIF ETFDH MDH2 UQCR10 SERAC1 ALAS1 POLG2 IBA57 MOCS1 SNAP29 ACLY TAFAZZIN AIFM1 BCL2L2 SLC25A36 ACAD10 GCSH IMMP1L BCKDHA ATP5PD PCBD2 MIEF1 COA6 BIK LYPLAL1 TOMM70 NME6 QRSL1 COQ6 MRPL50 TIMM10 NSUN3 MRPS18C OXSM HARS2 PPA2 UCP3 COX8A NDUFB10 FASTKD3 MRPS7 ACSM4 MRPL14 ATP5MJ CHCHD4 MRPL38 MRPS14 COX7A2 OTC CPT1A TMLHE MRPS30 BOLA3 LETM2 COQ3 PABPC5 MRPS24 PRORP PRELID3A FKBP10 MTX1 SLC25A31 OXNAD1 FAM185A CHDH ACOD1 MRPS34 METTL15 HINT2 MAVS CYB5R3 NUDT6 SPIRE1 NDUFS5 COX11 CASP8 FDPS NDUFA10 ACSS1 MRPL18 PRELID1 COX7B2 NLN ATAD3B ACACB ACP6 MAOB MIMS2 MRPL33 PDE12 MAOA MAIP1 GPT2 PLGRKT COX7B NT5M ATPAF2 CYC1 MTX2 GSR MRRF D2HGDH PDHA1 GPX4 HADHA MTX3 ACSM3 TFB1M MMAB CCDC127 PTCD1 SLC25A28 MRPS2 FDXR MGME1 CPT2 NDUFB3 PLD6 C15orf61 CHCHD3 SARDH PDPR CDK5RAP1 COQ5 SLC25A27 NUDT5 IVD SLC25A18 NDUFS4 AARS2 COX19 DNAJC19 PRDX3 CMPK2 NDUFB2 ATP5MC1 MISO1 MRPL21 TMEM126A SLC25A10 DMAC1 IDI1 L2HGDH MTERF4 CYP24A1 SUCLG2 CASP9 SLC25A4 CPOX SDHB DNM1L TIMM10B NDUFS2 HIBADH ANTKMT MTRF1 MICOS10 MRM3 MRPS9 TSFM SLC25A29 HTD2 PET100 LETM1 BCL2 PRDX2 BOK ACOT7 NADK2 PAICS BAX SLC25A19 IMMT SLC30A9 C1QBP METTL17 SIRT5 MTIF2 CCDC51 ACADVL C2orf69 IDH2 CMC4 TOMM5 GLDC MUL1 SOD1 ATP5MC2 SIRT3 PHYH CKMT1B SLC25A39 ATPAF1 PDK3 MRPS16 GCAT PYCR1 OGDHL FOXRED1 MTG2 NDUFC2 THEM4 PYURF MPC1L HTRA2 PHB2 ATP5MF PRODH2 TK2 SCO2 ABCB6 VPS13D TIMM29 ACSF2 LYRM1 ECHDC1 SLC25A46 COMT MIX23 TRIT1 HSPD1 NTHL1 NME3 NDUFA8 NDUFAF8 MRPL51 NFU1 DGUOK TOMM40L ACADS RTN4IP1 MTFR1L MICOS13 ACAD8 DLST NIT2 GRSF1 THEM5 GHITM TOMM20 LETMD1 POLB MPC1 LAP3 GFM1 CRY1 FMC1 MTHFS SDHA FDX2 IDH3A MRPS22 TXNRD2 CPS1 NDUFA7 AK2 COX5A NDUFAB1 PDP1 SPATA19 KYAT3 OXCT2 ALDH1L2 SDR39U1 TIMM8B MRPS10 POLG MRPS11 MRPL16 ALDH9A1 POLDIP2 PNKD ATP5MG TFAM PIF1 TOP1MT NDUFAF1 ABCD1 NDUFA1 CLPX NUDT9 ETFRF1 MSRB2 HIGD1A SEPTIN4 MTARC1 ADHFE1 TFB2M NUDT19 ALDH2 BCL2L1 GRPEL1 ABCB8 UQCC3 NDUFV3 MCRIP2 ARMCX1 PRELID2 SLC25A44 MRPS28 COX4I2 QTRT1 USP30 CHPT1 OXLD1 ATPSCKMT BCL2A1 TMEM126B PDF MARCHF5 BLOC1S1 MRPS5 DHRS7B CHCHD1 COQ2 DNAJC30 STYXL1 MTG1 ACSM1 ATP5MF-PTCD1 SLC25A32 TOMM7 SPTLC2 DIABLO HAO2 SLC25A33 ATP5F1B DNA2 AMACR FLAD1 COX17 ACOT9 POLQ ETFA MTHFD1L PRDX4 TRNT1 RPIA BCL2L11 TIMM17A AUH COX6A1 PDHB PNPT1 RPUSD3 SLC25A38 ROMO1 C5orf63 AURKAIP1 NDUFS6 TOMM6 RCC1L PINK1 SLC25A45 ISOC2 ATP5PF NDUFA2 HSD17B10 CMC2 MTPAP TARS2 FARS2 RPUSD4 ECI2 KARS1 CHCHD5 MRPL4 PDK1 FPGS ABAT ATP5PO LYRM2 GLRX5 CYP27B1 OXR1 KMO UQCR11 FAHD2A MRPL15 BID SLC25A22 FAHD1 MGST1 ISCU ECHS1 DHTKD1 MLYCD ARMCX2 ISCA1 MRPL47 MGARP STAR CARS2 ARMCX6 MTARC2 SLC25A25 TRIAP1 AK4 SLC25A41 MRPS17 GLS2 TRMT5 AGXT2 HMGCL TIMCC FUNDC2 IARS2 UQCC2 COX20 AGMAT MRPL49 EXD2 MRPL19 ACADM FASTKD2 PPOX TIMM23 MRPL11 GUK1 TCAIM FBXL4 MTFR2 MRPL43 COX5B ALAS2 ACSL1 MRPL36 EXOG MRPL9 AMT ACAT1 DECR1 MFN2 SLC25A40 MRPL57 GATD3 SLC25A23 YARS2 ACAD9 LYRM7 NBR1 APEX1 MIGA2 COX18 UCP2 SLC25A1 LARS2 TIMM9 AIFM2 VDAC2 OXA1L SFXN5 ETFB LIPT2 GFER ABCD2 CYP11B2 ACAD11 COX7A1 RSAD1 ALDH6A1 SMIM20 PC HTATIP2 SUGCT UQCRQ BBC3 NDUFC1 LRPPRC TEFM CASP3 APOOL MRPS25 SPR NDUFAF7 NDUFAF5 ALDH18A1 UQCC4 CISD1 SLC25A11 HSD17B4 CLPB NDUFB8 ARL2 THG1L HINT1 SPRYD4 BAK1 EARS2 ARF5 MRPS15 QDPR ACAA2 PARK7 TIMM50 CCDC90B SLC25A20 CBR3 BCO2 MRPS6 HADH PGAM5 SLC25A35 ALKBH1 NOA1 MRPL58 DCXR ABHD11 FUNDC1 FIS1 GFM2 SFXN2 FTH1 PCCA STARD7 ACOT11 HIGD2A SERHL2 MRPL53 MICU1 PREPL BCS1L TDRKH ARG2 SAMM50 MRPL54 COMTD1 ALDH1L1 SLC25A48 MRPS23 ATP5F1C CROT METTL8 NSUN2 LYRM9 ECSIT GSTZ1 AGPAT4 NDUFB5 GATB IDH3G PXMP2 GPX1 MRPL41 COX6B2 GTPBP3 PRXL2A TOMM34 TRMT2B HADHB CRAT UQCRB NUDT13 UQCRH ACADSB BCKDK SLC25A30 FABP1 ALKBH7 SUOX NDUFS8 AKR7A2 CRYZ SDHAF4 SPG7 PICK1 COA4 MRPL13 SLC25A51 ACSL6 COA3 PARS2 MRPL10 ATP5F1D MRPL39 ATP5MK BAD DMAC2 STOML2 TSTD1 SDHAF3 ACO2 NT5DC3 FTMT MTRF1L SLC25A47 SQOR HIBCH PISD SETD9 COX6B1 TIMM8A SHMT2 NDUFA13 PDK4 COA7 SCP2 GUF1 OCIAD1 STOM RAB5IF LACTB2 UNG SFXN3 UQCRFS1 SLC25A34 ALDH1B1 PEX11B NFS1 GCDH TRUB2 MCU NIT1 TMEM143 DLAT DLD COA5 ACSM2B AKR1B10 ATP5F1E GLRX2 COX16 XPNPEP3 CKMT2 ALDH4A1 OPA3 NIPSNAP3A AK3 PTCD2 IDH3B CHCHD2 ECI1 MRPL35 HSCB PLPBP AFG1L SDHAF2 PDHA2 DNAJC15 FASTK MPST MTHFD2L MFF HSDL1 FAM162A ADCK2 DNAJC4 PCCB GPAM NDUFAF2 METTL5 OPA1 ETHE1 NAGS MPV17 COX7C SIRT4 MRPL12 FH MTHFD2 PGS1 TMEM177 PTGES2 CA5A NDUFB7 GRHPR OAT BCAT2 PIGBOS1 NIPSNAP2 TRMT61B NDUFB11 AASS COXFA4 LYPLA1 FASTKD4 RIDA SDHD MRM2 DUS2 GLOD4 AFG3L2 MTRFR TSPO TIMM17B PPM1K SPHKAP ALDH7A1 OSGEPL1 MPC2 ARMCX3 MRPL46 EFHD1 TRMT1 MRPL22 RNASEH1 ACCS TWNK PRKN IMMP2L PNPLA8 NUDT8 MTFMT TMEM70 HOGA1 DMGDH MRPL2 YRDC CEP89 NSUN4 MTIF3 ME3 DAP3 HCCS SLC25A6 SLC25A14 GADD45GIP1 COQ8A BCKDHB SLC25A43 PHB1 GLYAT MSRB3 GPAT2 TTC19 RECQL4 FECH ATP5MC3 MICU2 SLC8B1 ALDH5A1 RMDN1

Column: 13402_2025_1093_MOESM6_ESM.xlsx-TargetScanHuman_8_0-Target_gene
Genes (1041): TMEM161B MED13 CDH8 CDH20 FOXO1 FLRT3 MED12L AGO3 KIT DYRK1A ZNF800 RAB11FIP1 NLN PLA2G4A KIAA1549L GLI2 FUBP3 GSPT1 SKIL MIER3 PLAG1 PCDH7 SGK3 IPO7 COL8A1 PHLDA1 AGRN DACT3 FGD6 PAPPA STIL BET1 VKORC1L1 TDG MSX1 AHDC1 TENM3 CUL4B TNRC6A FBXL3 MAP1B USP6NL FAM222B ANKRD17 LBR THBS1 ARAP2 TNS3 SOS1 BRPF1 MTPN ARHGAP26 CBX4 LCOR SPATA2 RGMA FAM199X ZNF618 TCF21 PDE4A PTHLH POU2F1 NRK MTSS2 ONECUT2 MAP3K4 BTBD3 CCDC186 STAG1 WNK3 C19orf81 ABHD17B RSPO2 RFX3 LIFR HNRNPF KPNA2 HYCC2 DMD SCN8A PIM1 FAM222A AGFG1 PSD2 GPR158 BEND3 UNC80 ZEB1 ECE1 ZNF746 NYAP2 KIF2A MARCKS RGS17 PIEZO1 TOX PANK1 ZSWIM6 TET3 KPNA1 MBNL1 CDC73 PPP2R2A GJA1 SEMA6A DAZ4 FBXW7 CPEB3 SALL1 CITED2 SLC23A2 SRGAP1 C19orf73 GLG1 CFL2 KLF8 TENT5A TNRC18 ATAD2B NPTX1 CGGBP1 RBM24 FN1 TIGAR NHLRC2 JPH1 MEIS1 SPIRE1 TMEM165 IRS1 BTAF1 GID4 ACSL4 PAK5 NOL7 PTGFRN SOX11 KDM3A EPN2 KCNA1 VANGL1 SRSF10 CCDC144A ACBD3 DLG5 IGF2R CELF2 XKR6 CHN2 ZFAND4 SLC45A3 UBE2A ZFHX4 ALCAM TSHZ2 NACC1 MTMR2 STAU1 RNF125 KHDRBS2 NSD1 TRIM24 RXRB USP32 BICD2 PEX7 SOX6 EPS8 TRIM71 INO80D BACH2 KBTBD2 ERN1 CCNK KATNBL1 CACNB2 APLP2 RAP2B ARL4C SEC24A ACBD5 RAB2A MYCN HAPLN1 PPP2R5E PUM2 ROBO2 CUL5 PAX5 FAM168A PSKH1 NUFIP2 PTPN9 SRC BMAL2 OTUD7A RALBP1 CCNE2 CAMSAP2 EFNB2 CBLL1 MRPS14 DCAF7 ANO1 FAXC SELENOT PRDM16 GNAL SETD3 NID2 VWC2L PHF6 FBXW11 PURB TNPO1 CAMK2D MORN4 TFAP4 PCDH10 SMARCA5 ZFX MAP3K8 PLAT PPARGC1B HMGN2 PTBP3 USP9X SFRP1 CCDC85A LHX1 MIGA1 ZBTB34 SLC1A1 SHANK2 AHCY SMPD3 RARB PALM2AKAP2 GNAI3 SLITRK4 PYGO1 LSM14B DGCR2 CCNT2 CHTOP PABPC1L2B IMPACT CEP170 PPP1R16B ZC3H12C THAP1 SEL1L UBR3 TAL1 RHPN2 HIPK3 EPB41 ITSN2 KAT6B TGIF1 SESN3 TNC ZCCHC2 ESCO1 ITCH GAB1 ZDHHC17 REV3L PAFAH1B1 NEK7 WTAP EDA FST HDAC9 FOXN4 KCNH7 ABCA1 SYAP1 CASK ZNF770 MFSD6 SNAP91 BEGAIN TMCC1 TCFL5 ARHGAP18 NUDT11 TBC1D19 DAZ2 TP53INP2 USP54 KCNK12 ANKRD50 ZNF462 ETV1 SIM1 SON ZFP36L2 INSYN2A SINHCAF PMM2 GALNT1 ARPP21 PDS5B CNTN3 SUMO3 XYLT1 APPBP2 ARID2 ELOC ZMYM2 TGFA LMTK2 TPD52 WASHC4 EFNA5 MAP7D1 PABPN1 JAKMIP2 DYRK2 CRTC1 COX7C NCS1 GNA13 ZFAND3 DENND5B MLEC TOP2A NANOS1 NEDD4 SH3PXD2A ITGA6 PTCH1 RAD54L2 ARRDC3 CTDSPL2 ELN ADAMTS3 STAT6 ROCK2 OSBPL1A OTUD3 EMP1 FBXO32 UBE2D1 DNAAF9 SLITRK2 FOXP1 LONRF3 CAV2 CRISPLD1 RUNX1 DCTN2 MOB4 PRR11 KPNA6 TBX18 PIK3CB KLF3 POU3F1 BCL9 PPP3R1 COL11A1 ZBTB37 LDLRAD4 LSAMP PTPN4 BBC3 PDE3B PDE4D HNRNPU LMO3 PAG1 RAB18 RIN2 UHMK1 UBE2V1 CAND1 KIF14 PLXNC1 ITGA8 ANKRD11 CSRNP2 STMN1 RBM25 ZBED4 SLC12A2 MARCHF7 GPM6B MEGF9 GOLGA7 CXXC4 USP47 USP42 MCF2L ADGRL2 ZNF574 CEP55 CADM1 MARK1 RASA1 SLC7A11 CEBPA ZNRF3 CUL3 IGIP MED14 COL5A2 HSF2 TJP1 SLC4A10 SHISA6 WDFY2 HNRNPAB GET4 UCK2 GSPT2 ZC3H12A SCN1A SH3GLB1 RAB39B TOGARAM1 ALDH1A3 FMR1 ERO1A ZNF207 CYTH3 ATRX PCDH18 BCL9L KCNJ8 GATA3 EPHA7 KCNMB2 RALGPS1 QKI DENND2B ZDHHC21 FILIP1L MGAT4A CPEB1 IDH2 SLC6A17 NUDCD1 ITPRIPL1 TAOK1 DRP2 VPS35 ABHD17C FGF16 FOS CXXC5 PIP4P2 STRN3 AKIRIN1 PURA CCDC88A LANCL3 ZBTB18 PBRM1 STAC SLC4A4 MAP3K9 DPYSL5 EPHA5 MMP15 PEDS1-UBE2V1 RNPC3 CEP43 NOL4 RAP1B LIMCH1 TCF4 ATP2B2 DNAJC6 EZH2 KLHL23 MARCHF3 TBX1 GPR85 EIF4G2 TMED5 MON2 HTRA3 RAB30 QSER1 SASH1 HMGCR SSX2IP TNFSF11 PAX3 SMAD5 BRWD3 ENAH NUP62CL SIK2 HGF PANK3 RREB1 GMFB FNDC3A KCMF1 BBX ANKRD52 EBF2 TBC1D14 TRIB1 HNRNPC FAT3 SYNCRIP TMBIM6 PLD5 SOCS6 SYT11 PTPN5 RGMB SMAD1 CREB1 CDC42EP3 ZZZ3 DOCK3 PTP4A1 ADAMTSL3 CCNG2 SPRY3 ZBTB20 TNKS2 ATXN1L KPNA3 PNRC1 H2AZ2 PMAIP1 HIVEP3 PDCD4 PAPPA2 ZNF654 RANBP9 AJAP1 PTEN TNIK SYNRG IKZF4 FMN2 MYT1 ZBTB38 NFIA RC3H1 CHIC2 BMPR1B CSNK1A1 LSM14A PPP4R1 DIP2B LRRN1 MEF2A BRPF3 RPP40 LYSMD3 BEX3 MEF2D UBE2D2 FKBP7 ZCCHC14 TM9SF3 JAKMIP3 ESRRG SETD5 CTBP2 STC1 GBE1 VCAN PLEKHG1 SGMS2 NOG KCNN3 STRN ADAMTS17 PAX8 HSPE1-MOB4 KIAA1217 KLF12 TSPAN5 DOK4 CASTOR2 SNTB2 RBM12 CEP135 ZNF469 YWHAG SULT4A1 FBN1 HDGFL3 REV1 MDM4 KDM6A KSR1 C5orf24 DCBLD2 RORA GK5 ZNF366 SH2B3 ROCK1 CRK LNPEP SWAP70 STARD8 PHACTR2 NFE2L2 ITGB6 TSHZ3 FLRT2 MINAR1 SEMA6D BRSK2 KRT222 HEG1 RGL1 ARID5B RASGRF1 LRRTM2 CLMP BICRA MBNL3 CAPN7 PODXL CILK1 ITPR1 ETS1 EBF1 LARP4B APC GPR183 ZBTB5 HEY2 RCN2 GPR174 JDP2 PRKAA1 C2CD2 MYEF2 CNOT1 NCOA2 NETO2 RAB4A ANGPTL3 CYP24A1 HIPK2 TSPAN12 ANKRD12 TTC33 CDK19 USP31 PDE7A MYB TFRC MAP3K2 KCNJ6 KIF3A SOX1 SHH MATN2 BHLHE41 ATG4D BCL2L2-PABPN1 PKNOX1 DST SNN MTX3 CDS2 KDM6B ATXN1 EFCAB14 PTPRJ TMEM163 SYNGAP1 NEURL1B FLI1 ATP1B1 DVL1 AFF4 PPFIA1 HELZ MEIS2 GRM5 FRS2 UBR1 IPO8 GRID2 BAZ2B JAK2 PPTC7 YLPM1 BLOC1S5 ATP5MC2 TRIO DDHD1 FRYL ZNF532 DOK6 ELF5 WDFY3 TSC22D2 RAPGEF2 RPGRIP1L SCAMP1 GTF2A1 NLK AEBP2 YTHDF3 FAM76B TEK CNN3 TMEM65 HLTF USP46 ZFHX3 BEAN1 ARHGEF3 ELFN2 KMT2E MET DAZ1 DPP8 GPRIN3 PLEKHG3 SAP30L GLCCI1 ATP2B1 PGRMC2 GRSF1 KBTBD8 MYH10 USP38 FIGN MRTFB ADAMTS5 DAZL KATNIP OTUD4 AGPAT3 MAPK6 KAT6A EIF5 FOSB HOXA10 PEDS1 RNF139 TRIM44 KITLG SOCS7 MBTPS2 BNC2 PTGS2 ZNF292 DAZ3 MAML3 AMMECR1 GDF10 SREK1 HOXA7 ZBTB7A VPS4B CREBRF MSI2 RAB1A NR2F2 CDYL EMP2 DIPK2A STX7 FAM193B MBTD1 KLF9 NAV3 DR1 ADAMTS15 EMSY CALB1 ZC2HC1A ZBTB7C HS3ST3B1 PIP5K1C KAT7 MBNL2 GABPA NACC2 SP4 ARFGEF1 BCL11B DTNA BCLAF3 BRCC3 KCND3 SUCLA2 PLPPR5 KIAA0232 NCOA7 USP6 BMPR1A SYT14 SV2C PJA2 UBE2F BCL2L11 GOLGA4 NR3C1 GABRB2 GRAMD4 PRRX1 CDH5 APP C6orf62 CAV3 ELP4 NOVA1 ERBB4 ASH1L RNF38 EDAR LRRC1 TTN PHF3 ZC3H11A SESTD1 RASD2 ELL2 TBC1D12 FAT4 LGR4 RAP1A MGRN1 FBN2 RORB NKRF NOCT TMF1 DNMT3A RNF111 ZNF638 ANK3 DPP10 NDRG4 TANC2 PKIA IFFO2 ZNF367 E2F3 SIN3A TRDMT1 MMGT1 SENP7 SMARCA4 TMTC3 ATP1B2 GABBR2 FGF7 CDH2 MTCL1 PRKCE TP53INP1 SS18 DUSP1 ANKRD28 CPEB2 ANTXR2 TBL1XR1 PHTF2 MYBL1 PBX3 SLC35A3 CDV3 PAPOLG AFAP1 ABI2 ELAVL2 DSTYK SLC25A21 CAPZA1 NFIB PCSK5 NCKAP1 SOBP MYO1E PDE7B DLC1 ATP8A1 CDH11 GMEB2 SIX4 MAPK1 NSD3 PROX1 MITF EGFR CDK8 ZNF507 COPS2 MRGBP THOC2 HAT1 SOAT1 NPNT PFDN6 SOCS5 NDFIP1 BZW1 PPFIA4 FZD4 RGS16 SCN2A TOP1 RPA1 TAB2 NAA30 HMGN3 KCTD10 ANKS1A FOXF1 UBE2D3 AXIN2 MUC19 SORCS3 RAB5A CBFA2T2 ADRB1 SEPHS1 TENM1 IMPA1 UBN2 TSPAN6 NEUROD1 ADCYAP1 KLF6 DIP2C BCL6 PHF20L1 ZC3H6 ZNF362 TNRC6B WEE1 ZNF24 SAMD12 NET1 TES ZNF704 NT5DC1 STOX2 TGFBR2 ARID1A GDE1 RAP2C GRIK3 E2F8 KHDRBS3 DNAJC2 SLC30A7 PRICKLE1 NR5A2 KIN SLC19A2 ZNF777 UBE2G1 ZNRF2 SPOPL SLC8A1 ATP2C1 OGFRL1 RNF44 RASEF MAGI3 UGGT1 GABRA1 PIK3C2A TENT4B C8orf44-SGK3 MAFK DAZAP2 KCNC4 PDCL AFDN PPP1CC ST18 PGGT1B ALS2 PRRC2C CREBZF LHX2 ZBTB21 LRATD1 GSK3B CYP27C1 ACVR2B SOCS2 LZIC RBM15B ST6GALNAC3 TIMM8A MAGI2 NR1D2 RRAGD MSI1 GCLC SLC20A2 DLGAP3 KDM3B KDM7A KCTD12 TGIF2 CAMKK2 DCLRE1C GRIK2 STAM VLDLR ZNF148 ZEB2 TSPAN3 ARID4B MTMR12 ITGB8 CACNA2D1 ASAP1 TANC1 FOXG1 MORC3 BICC1 SPRED1 ANK2 VEZT TET2 PUM1 ATF7IP RALGPS2 TULP4 PPP2R2D BICRAL CDR2 CPNE2 NR6A1 PRKD3 TECTA
